Paper: PMC10120245
Gene lists read by software from the paper's tables and supplementary files (Rummagene). Names were converted to human gene symbols, whatever the organism studied; row order is not kept.

Column: 12876_2023_2688_MOESM1_ESM.docx-0-Table_S1_List_of_64_chemokines
Caption: datasets were obtained from the GEO database (https://www.ncbi.nlm.nih.gov/geo/). In brief, the GSE53624 dataset includes **1**  Additional file 1: Table S1. List of 64 chemokines. Figure S1. The expression of six lncRNA in the high-risk group and low-risk group (*p<0.05, **p<0.01, ***p<0.001). Figure S2. Subgroup Analyses of KM Analysis stratified by age, sex and stage. Figure S3. ROC of in risk model in the testing set. ROC, receiver operating characteristic curve; AUC, area under the curve. Figure S4. DCA curve of the risk model in the testing set. DCA, decision curve analysis. Figure S5. Calibration curve of the risk model in the training set. OS, overall survival. Figure S6. ROC of the prognostic model in the training set. ROC, receiver operating characteristic curve; AUC, area under the curve. Figure S7. DCA curve of the prognostic model in the training set. Figure S8. Calibration curve of the prognostic model in the training set. Figure S9. ROC of the prognostic model in the testing set. ROC, receiver operating characteristic curve; AUC, area under the curve. Figure S10. DCA curve of the prognostic model in the testing set. Figure S11. Calibration curve of the prognostic model in the testing set. Figure S12. GO/KEGG enrichment analysis
Genes (64): CCL1 CCL11 CCL13 CCL14 CCL15 CCL16 CCL17 CCL18 CCL19 CCL2 CCL20 CCL21 CCL22 CCL23 CCL24 CCL25 CCL26 CCL27 CCL28 CCL3 CCL3L1 CCL4 CCL4L2 CCL5 CCL7 CCL8 CCR1 CCR10 CCR2 CCR3 CCR4 CCR5 CCR6 CCR7 CCR8 CCR9 CCRL2 CX3CL1 CX3CR1 CXCL1 CXCL10 CXCL11 CXCL12 CXCL13 CXCL14 CXCL16 CXCL17 CXCL2 CXCL3 CXCL5 CXCL6 CXCL8 CXCL9 CXCR1 CXCR2 CXCR3 CXCR4 CXCR5 CXCR6 PF4 PF4V1 XCL1 XCL2 XCR1
